Source: Rummagene, which extracts columns of genes from supplementary tables. Genes are given as human symbols even where the study used another organism, and not in the table's order.

Genes (19): ABCA7 BIN1 CASS4 CD2AP CD33 CELF1 CLU CR1 DSG2 EPHA1 FERMT2 INPP5D MEF2C MS4A6A NME8 PICALM PTK2B SORL1 ZCWPW1
Column: v1.xml-Table_2-Unnamed_3

Paper: PMC3896259
